Paper: PMC5694001
Gene lists read by software from the paper's tables and supplementary files (Rummagene). Names were converted to human gene symbols, whatever the organism studied; row order is not kept.

Column: 41598_2017_15920_MOESM3_ESM.xlsx-Supp_Tab_2-Gene_Symbol
Caption: 66 proteins were found to be associated with recurrence risk in MIUC (Supplementary Table **2**)  Supplementary Table 2
Genes (66): THYN1, RUVBL1, DYNC1I2, IMPDH2, DCPS, GOT1, SERPINF1, HNRNPD, FBP1, PRDX6, RPL36, ARHGDIB, BGN, DNM1L, HPCA, CYCS, GPC1, IGFBP7, ISLR, EIF3A, DDX3X, DHX15, AIP, MAT2B, SERPINB6, CRYZ, NONO, VCAN, DDX39B, CORO1A, EVL, TUBG1, PTBP1, RBM39, SAMHD1, ITIH1, PPP1CA, OXSR1, CD74, WAS, SF3B1, ITGAV, LSP1, PTPN6, EIF3F, PARP1, MT-CO2, IL16, H2AC18, ANXA1, PSMC3, EIF2S1, EEF1E1, PDLIM5, AMBP, GIMAP4, OSTF1, RPL6, HMGB2, RPS28, PLXDC2, ALDOC, LUM, PLS3, HLA-DQB1, TRIM28
